Gene lists read by software from the paper's tables and supplementary files (Rummagene). Names were converted to human gene symbols, whatever the organism studied; row order is not kept.

Genes (38): SGO2, FASTKD4, PYCARD, CS, SPP1, ZC3H3, APEX2, URGCP-MRPS24, TRAP1, CYC1, POLA2, CCDC34, RTN4IP1, MTHFD1, BLVRB, PSMB2, POSTN, SLC37A2, POLD1, PRMT3, TCIRG1, CAPG, DDX60L, CENPN, ZNF543, MRPS24, VAX2, MRPS15, DUS1L, HSPA14, NPRL3, CXCL5, NUDT1, ZNF230, EMILIN2, H2AZ2, MRPS16, CASP4
Column: PATH-258-408-s003.xlsx-Feuil1-POSTN-RNAsign_genes
Caption: of CAF‐subtype specific genes and named POSTN‐RNAsign, MYH11‐RNAsign, and PDPN‐RNAsign, respectively (supplementary material, Table **S1**)  Table S1. Transcripts included in each periostin‐, myosin‐11‐, or podoplanin‐RNAseq signature  Click here for additional data file

Genes (40): SKI, GDF15, ZNF154, PCSK2, STIMATE-MUSTN1, STIMATE, MIA3, TMEM178B, ALDH5A1, DPT, ST6GAL1, ZNF582, PHF10, CC2D1B, ZBED11, SLC26A2, RGN, PRSS23, NADK2, ATXN1L, OSGIN2, SKIL, LRP1, TAFA5, GNAZ, VAMP2, RRM2B, GABRA5, FAM110B, SASH1, CPQ, RGS11, SC5D, CDIP1, ABL1, APP, MAP6, MBIP, HMCN1, ZNF365
Column: PATH-258-408-s003.xlsx-Feuil1-MYH11-RNAsign_genes

Genes (22): INMT, NSG1, CNTN4, CYP27A1, PCMTD1, DCAF7, P2RX7, TMT1A, BANK1, PDPN, SREBF1, SLC16A7, GLUL, TPP2, SLC35A1, CD302, STOM, CFD, FLT3LG, PGD, MITF, PLD1
Column: PATH-258-408-s003.xlsx-Feuil1-PDPN-RNAsign_genes

Paper: PMC9828775
